Gene lists read by software from the paper's tables and supplementary files (Rummagene). Names were converted to human gene symbols, whatever the organism studied; row order is not kept.

Genes (6): C10orf67, KLHDC9, PRPF6, PRUNE2, ZBTB41, ZXDC
Column: 1745-6150-9-20.nxml--Gene_symbol
Caption: transcripts with full-length coding sequences in the MacaM genome (from a target list of 19,06**3**)  Mutations in the reference rhesus macaque which interfere with annotationKLHDC9ZBTB41ZXDCPRUNE2C10orf67PRPF6

Paper: PMC4214606
